Paper: PMC10341567
Gene lists read by software from the paper's tables and supplementary files (Rummagene). Names were converted to human gene symbols, whatever the organism studied; row order is not kept.

Column: ijerph-20-06217.pdf-1-Gene
Genes (5): ABCA1, CYP46A1, GSK3B, SREBF2, TREM2
